Paper: PMC13759385
Gene lists read by software from the paper's tables and supplementary files (Rummagene). Names were converted to human gene symbols, whatever the organism studied; row order is not kept.

Column: Table3.docx-0-Gene
Genes (18): CYP2C9 CYP2C8 GSTM1 GSTM3 ABCC4 ABCC3 CYP1B1 UGT1A6 GSTP1 CYP3A5 UGT1A1 CYP1A1 ABCG2 GSTA1 UGT1A9 CYP3A4 ABCC2 UGT2B7
